Paper: PMC7553962
Source: Rummagene, which extracts columns of genes from supplementary tables. Genes are given as human symbols even where the study used another organism, and not in the table's order.

Column: 41598_2020_73611_MOESM2_ESM.xlsx-Supplemental_Table1-Unnamed_1; 41598_2020_73611_MOESM2_ESM.xlsx-Supplemental_Table3-Unnamed_1
Caption: We wanted to identify region-specific gene co-expression patterns in the brain using KINC**1**  Supplementary Tables
Genes (1149): A2M AACS AAK1 AASDHPPT ABCA2 ABCA3 ABCA5 ABCA8 ABCB1 ABCG2 ABCG4 ABLIM2 ABTB3 ACBD5 ACBD7 ACHE ACTL6B ACTN1 ACTR3B ACVRL1 ADAM11 ADAM22 ADARB1 ADD2 ADGB ADGRB2 ADGRL1 ADIPOR2 AGBL2 AIF1 AIF1L AK7 AKAP11 ALDH2 ALDH6A1 ALDH7A1 ALOX5AP AMER3 AMPH ANKRD40 ANKRD66 ANLN ANO3 ANP32B ANXA1 ANXA2 ANXA5 AP1G2 AP1S1 AP2A1 AP2A2 AP3B2 AP4E1 APBB1IP APBB2 APOD APRT AQP4 ARF3 ARHGAP32 ARHGAP44 ARHGEF10 ARHGEF11 ARHGEF26 ARHGEF9 ARK2C ARMC3 ARPC1B ARPP21 ARRDC2 ASIC1 ASPA ASPHD2 ATAD1 ATCAY ATF7 ATL1 ATP13A4 ATP1A3 ATP2A3 ATP2B1 ATP2B3 ATP5F1A ATP5F1B ATP5MJ ATP6AP1 ATP6V0A1 ATP6V0C ATP6V0D1 ATP6V0E1 ATP6V1A ATP6V1B2 ATP6V1C1 ATP6V1D ATP6V1E1 ATP6V1G2 ATP8A2 ATRNL1 AXL B4GALNT1 B4GALT6 BAG4 BASP1 BCAS1 BCL7A BCR BDP1 BEGAIN BEX1 BEX2 BICDL1 BLCAP BMAL2 BMERB1 BRAF BRSK1 BRSK2 BSN BTBD10 BTBD9 BTRC C10orf90 C11orf16 C11orf68 C11orf87 C1QB C1QC C1orf198 C21orf91 C22orf15 C22orf42 C2CD2L C3 C3AR1 C6orf118 C7orf57 CABLES1 CABLES2 CABP1 CACNA1B CACNB1 CACNG2 CACNG8 CADM3 CADPS CADPS2 CALCOCO2 CALM1 CALM3 CAMK4 CAMKV CAMSAP1 CAMSAP3 CAMTA2 CAND1 CAPN3 CAPRIN2 CAPS CAPSL CARNS1 CATIP CBFB CBR1 CBX6 CBX7 CCAR2 CCDC146 CCDC170 CCDC180 CCDC33 CCDC57 CCDC60 CCDC81 CCNF CD22 CD37 CD68 CD74 CD81 CD9 CDC40 CDC42EP1 CDH5 CDH8 CDK12 CDK14 CDK16 CDK20 CDK5 CDKN1C CDYL2 CELSR3 CENPB CEP170B CEP68 CERCAM CFAP100 CFAP126 CFAP157 CFAP161 CFAP206 CFAP299 CFAP300 CFAP43 CFAP44 CFAP45 CFAP46 CFAP52 CFAP53 CFAP54 CFAP58 CFAP65 CFAP70 CFAP73 CFAP77 CFL2 CHADL CHGA CHGB CHM CHN1 CHRM4 CHRNA4 CHRNB3 CHST2 CIBAR2 CIMAP1B CIMAP3 CIMIP2B CISD1 CLDN11 CLDND1 CLIC1 CLIC6 CLIP3 CLMN CLSTN3 CLVS2 CLXN CMAS CMTM5 CNDP1 CNKSR2 CNP CNTN2 CNTNAP1 COCH COG1 COIL COL4A5 COL9A2 COL9A3 CPA1 CPLX3 CPNE5 CPQ CPT1C CRHR1 CRTAP CRTC1 CRYAB CSF1R CSRNP3 CTDSP1 CTNNA3 CTXN1 CUL7 CYB5R2 CYBA CYBRD1 CYP27A1 CYRIA CYYR1 DAAM2 DAD1 DBNDD2 DCDC2 DDR1 DENND5A DENND5B DENND6B DGKB DGKE DGKI DGKZ DHX30 DIP2B DIRAS2 DLEC1 DLG3 DLG4 DLGAP1 DLGAP2 DLGAP4 DMTN DMXL2 DNAAF1 DNAAF3 DNAAF6 DNAAF8 DNAH11 DNAH3 DNAH9 DNAI1 DNAI2 DNAI3 DNAI4 DNAJC5 DNM1 DOCK1 DOCK5 DOK4 DOP1A DOP1B DPH1 DRC1 DRC10 DRC12 DRC2 DRC3 DRC7 DRC9 DRD2 DRP2 DTNA DTX3 DTX3L DYDC2 DYNC1LI2 DYNLRB2 EDIL3 EEF1A2 EFCAB12 EFHC1 EFHD1 EFR3A EFS EIF3E EIF3H EIF4A2 ELF1 ELMOD1 ELOVL4 EMC2 EN1 ENC1 ENO2 ENPP2 ENTPD4 ENTPD6 ENTREP2 EP400 EPB41L1 ERBB3 ERBIN ERMN ESAM ETNPPL EVI2A EXOC6 EXTL2 FA2H FAIM2 FAM107B FAM124A FAM177A1 FAM216B FAM234B FAM241B FAM81B FANK1 FAU FAXC FAXDC2 FBXL16 FBXL19 FBXO10 FBXO44 FBXO7 FBXW4 FCER1G FCGR2A FCGR3A FERMT3 FGA FGF1 FGF12 FGF2 FLI1 FOLH1 FOLR1 FOXA1 FOXJ1 FOXO4 FRMD4B FRMPD2 FRMPD4 FRRS1L FRY FRYL FXYD5 GAB1 GAB2 GABARAPL1 GABBR2 GABRA1 GABRB2 GABRB3 GABRG2 GAL3ST1 GALNT9 GAP43 GBF1 GDAP1L1 GDI1 GFOD1 GFOD2 GGT7 GIMAP4 GIMAP6 GJA1 GJB1 GLCCI1 GLDN GLRB GLS GLS2 GLT1D1 GLTP GLUD1 GM2A GMFB GNAI2 GNAL GNB5 GOLGA7 GOT1 GPAM GPHN GPI GPR12 GPR158 GPR162 GPR37 GPR62 GPRASP1 GPRASP2 GPRASP3 GPT2 GRIA2 GRIA3 GRIK2 GRIPAP1 GSK3A GSK3B GSN GSPT2 GUCY1A2 GUCY1B1 HADHB HAVCR2 HBA2 HCLS1 HCST HDC HECTD4 HECW1 HERC1 HINFP HIPK2 HIPK4 HIVEP2 HK1 HLA-DMA HLA-DMB HLA-DPA1 HLA-DPB1 HLA-DRA HLA-DRB1 HLA-E HMG20B HOATZ HOMER1 HOXB5 HOXB6 HOXB8 HOXD1 HPRT1 HSD11B1L HSDL2 HSPA12A HSPA1B HSPA2 HSPBP1 HTT HYCC2 ICAM2 ICOSLG IDH3B IDS IFI16 IFI30 IFI44 IFITM3 IL13RA1 IL6ST INPP4A INPP5J IQSEC3 IRGQ ITFG1 ITGA3 ITGB1 ITGB2 JAM3 JPH3 JRK KALRN KANK3 KATNB1 KCNA1 KCNA4 KCNB1 KCNC1 KCNC3 KCNIP2 KCNJ3 KCNJ4 KCNJ6 KCNMA1 KCNN1 KCNQ3 KCNQ5 KCNV1 KCTD1 KCTD16 KCTD17 KDSR KIAA0513 KIAA1549L KIAA1755 KIF13B KIF1C KIF3C KIF5B KLC1 KLC2 KLF16 KLHL1 KLHL5 KLK6 KRAS KRT222 KSR2 KTN1 L1CAM LACC1 LAIR1 LAMP2 LAMP5 LAMTOR1 LAPTM5 LAT2 LCOR LDB2 LDB3 LGALS3BP LGALSL LHPP LIMCH1 LIPA LITAF LMX1B LPAR1 LPCAT4 LRIG2 LRP4 LRRC23 LRRC4 LRRC46 LRRC71 LRRCC1 LRRIQ1 LRRTM1 LRRTM3 LRTM2 LST1 LTBR LTN1 LZTS3 MADD MAG MAGT1 MAL MAN1B1 MAOB MAP1LC3A MAP2K4 MAP3K10 MAP3K19 MAP3K5 MAP3K9 MAP4 MAP4K4 MAP7D2 MAPK15 MAPK8 MAPK8IP3 MAPK9 MAPT MARCHF9 MARK4 MARS1 MAST1 MBD5 MBP MCM7 MEF2C MEN1 MID1IP1 MLC1 MMP24 MNS1 MOAP1 MOBP MOCS2 MOG MORN5 MSN MT-ND5 MT-ND6 MT1M MTMR10 MTMR9 MTURN MVB12B MYCBP2 MYH10 MYH11 MYL12A MYL9 MYO10 MYO1D MYO1F MYO5A MYORG MYPOP MYRF NADK2 NAP1L2 NAP1L3 NAP1L5 NAPA NAPB NBEA NCKAP1L NDEL1 NDRG1 NDRG3 NDRG4 NDUFA5 NECAP1 NEK11 NEK3 NEK5 NEK6 NEK7 NELL2 NEURL4 NHLRC4 NINJ2 NIPA1 NKTR NKX6-2 NLGN2 NMNAT2 NOTCH2 NPC1 NPC2 NPIPB5 NPTN NPTX1 NRK NRSN2 NRXN3 NSF NSRP1 NTRK2 NTSR1 NUAK1 NUDT11 ODAD1 ODAD2 OLIG1 ONECUT2 OPALIN OPCML OSBPL8 OTUB1 OXCT1 OXR1 PABPC1L2A PACSIN1 PAFAH1B1 PAK1 PAK3 PAK5 PAK6 PAQR6 PARP14 PARP4 PARP6 PCLO PCMT1 PCNX2 PCP4L1 PCSK1 PCSK2 PDE1C PDE4A PDE8A PEDS1 PEG3 PELI3 PFDN4 PGAP4 PGBD5 PGM2L1 PGP PHF24 PHLDB1 PHLPP1 PHLPP2 PI4KA PIH1D2 PIP4K2A PIP5K1C PITX3 PKD1 PKP4 PLAAT3 PLCL1 PLCL2 PLD1 PLD3 PLEKHB1 PLEKHG3 PLEKHH1 PLLP PLP1 PLPP2 PLPPR3 PLXNA1 PMCH PMP22 PNLIP PNMA2 PNMA3 PNMA6F PNMA8A POLR2B POLR3A POMGNT2 PON2 PORCN POU6F1 PPFIA3 PPIP5K1 PPM1H PPP1R13B PPP1R14A PPP1R37 PPP1R42 PPP2R5D PPP3CA PPP3CB PRELID3B PREX1 PRKAG2 PRKAR2B PRKCB PRMT7 PRMT8 PRPS2 PRR12 PRR18 PRR29 PRR36 PRRG1 PRRT2 PRSS1 PRSS51 PSD3 PSEN1 PSIP1 PSMB8 PSMB9 PSMD10 PSMD3 PSME1 PTK2B PTP4A2 PTPN11 PTPN5 PTPRR PTPRT PTTG1IP PWWP2B PXDC1 QDPR QKI R3HDM1 RAB13 RAB15 RAB2A RAB3C RAB6A RAB6B RAB9B RADX RALGAPB RASD2 RASGRF1 RASGRP1 RASGRP3 RASSF2 RBFOX2 RBFOX3 RBM5 RCBTB1 RDX REEP3 REPS2 RET RETREG2 RFFL RFK RFX4 RGS10 RHBDF2 RHBDL1 RHOA RHOG RIBC1 RIBC2 RIDA RIMS4 RMDN1 RNASE1 RNF123 RNF13 RNF141 RNF41 RNPS1 ROPN1L RPL23 RPL23A RPL27 RPL27A RPL28 RPL29 RPL30 RPL32 RPL36 RPL36A RPL39 RPL7 RPS14 RPS15A RPS19 RPS29 RPS3 RPS5 RPS6 RRBP1 RSPH1 RSPH4A RTEL1 RTKN RTL10 RTN1 RTN3 RUNDC1 RUSC2 S100A8 S1PR5 SAMD10 SAP18 SASH3 SAXO4 SBK1 SCAMP2 SCAMP5 SCG5 SCN2A SCN2B SCN3B SCN8A SDC4 SEC11A SEC23A SELPLG SEMA3B SEMA4D SEMA6B SEPTIN10 SEPTIN2 SEPTIN4 SEPTIN5 SEZ6L2 SF3B1 SGSM3 SH3GL2 SH3TC2 SHANK3 SHC3 SHC4 SHTN1 SIPA1L1 SLAIN1 SLC12A5 SLC18A2 SLC1A6 SLC22A17 SLC22A8 SLC25A12 SLC25A18 SLC25A4 SLC2A13 SLC32A1 SLC35B4 SLC35D2 SLC38A1 SLC44A1 SLC45A3 SLC47A2 SLC48A1 SLC4A2 SLC6A3 SLC7A11 SLC8A2 SLC9A5 SLCO1A2 SLCO2B1 SLITRK5 SMARCC1 SMIM10L2A SMIM10L2B SNAP25 SNAP91 SNAPC4 SNCA SNPH SNTA1 SNX18 SNX6 SOS2 SOWAHB SOX10 SOX8 SOX9 SP1 SPAG6 SPAG8 SPATA17 SPATA18 SPATS2 SPEF1 SPI1 SPIN1 SPIRE2 SPRYD3 SPTAN1 SPTB SPTBN2 SPTLC2 SRGAP3 SRGN SRPK2 SRRM4 SRSF1 SS18 ST18 ST6GALNAC2 ST8SIA3 STAG2 STAU2 STMN2 STOML1 STOML3 STRIP2 STX1A STX1B STXBP1 STXBP5L SUB1 SUGP2 SULT4A1 SYK SYN1 SYNGR1 SYNGR3 SYNJ1 SYNJ2 SYP SYPL1 SYT1 SYT12 SYT13 SYT4 SYT5 SYT7 TAFA1 TAGLN2 TAX1BP3 TBC1D24 TBC1D25 TBC1D30 TBC1D9 TBR1 TBXAS1 TCEA1 TCEAL5 TCFL5 TDRKH TEF TEKT1 TERF2IP TF TFEB TGFB1 TGFB3 TH THY1 TJAP1 TLCD3B TLE5 TMBIM1 TMC6 TMC7 TMCC3 TMED7 TMEM120B TMEM123 TMEM130 TMEM132D TMEM144 TMEM151B TMEM165 TMEM176A TMEM178B TMEM219 TMEM231 TMEM232 TMEM235 TMEM25 TMEM268 TMEM35A TMEM59L TMEM63A TMEM63C TMEM67 TMT1A TNFSF13 TOMM34 TP53BP2 TP53INP2 TRANK1 TRAPPC6B TREM2 TRIM17 TRIM37 TRIM41 TRO TSC22D4 TSPAN15 TSPO TSPYL1 TSPYL2 TSPYL4 TTC29 TTC7B TTYH2 TUBA4B TUBGCP4 TUNAR TWF1 TWSG1 TYROBP U2SURP UBE2K UBE2O UBE2QL1 UBE2V2 UBFD1 UBP1 UBQLN2 UCHL1 UFL1 UGT8 ULK1 UNC13A UNC79 UNC80 UQCRC2 URGCP USP43 USP54 USP9Y VAMP2 VAMP5 VAMP8 VPS13A VPS26B VPS53 VSTM2L VWA3A VWA3B WDR38 WDR7 WDR93 WIPF1 WNK1 WNK2 WWTR1 XK YAP1 YBX3 YES1 YWHAB YWHAG YWHAH YWHAZ ZBBX ZCCHC12 ZCCHC24 ZDHHC9 ZEB2 ZFYVE27 ZMYND10 ZNF24 ZNF25 ZNF335 ZNF385D ZNF510 ZNF536 ZNF540 ZNF664 ZNF91

Column: 41598_2020_73611_MOESM2_ESM.xlsx-Supplemental_Table1-Unnamed_4; 41598_2020_73611_MOESM2_ESM.xlsx-Supplemental_Table3-Unnamed_4
Caption: We wanted to identify region-specific gene co-expression patterns in the brain using KINC**1**  Supplementary Tables
Genes (1171): AACS AAK1 ABCA2 ABCA8 ABCB1 ABCG2 ABCG4 ABHD4 ABI3 ABLIM2 ACBD5 ACBD7 ACHE ACOT7 ACTA2 ACTL6B ACTR3B ADAM11 ADAM22 ADAM23 ADCK5 ADD2 ADGB ADGRA3 ADGRB1 ADGRB2 ADGRF5 ADGRL1 ADIPOR2 AGBL2 AGO3 AGTRAP AIF1 AIF1L ALDH2 ALDH4A1 ALDH6A1 ALOX5AP AMER3 AMIGO1 AMPD2 AMPH ANKIB1 ANKRD40 ANKRD66 ANLN ANO3 ANP32B ANXA5 AP1G2 AP1S1 AP2A1 AP2A2 AP2M1 AP3B2 AP3D1 APBB2 APOD ARHGAP30 ARHGEF10 ARHGEF11 ARHGEF26 ARHGEF37 ARK2C ARMC3 ARPC1B ARPP21 ASPA ATCAY ATG16L1 ATL1 ATP13A4 ATP1A1 ATP1A3 ATP2B2 ATP5F1B ATP5MK ATP6V0A1 ATP6V0E1 ATP6V1A ATP6V1B2 ATP6V1C1 ATP6V1G2 ATP8A2 ATRNL1 ATXN7L2 B2M B3GALNT1 B3GNT4 B4GALNT1 BAP1 BASP1 BBLN BCAS1 BEGAIN BEND4 BEST1 BEX1 BEX5 BICDL1 BLCAP BMERB1 BMPR1B BOK BRAF BRSK1 BRSK2 BSN BTBD10 BTBD2 BTRC C10orf90 C11orf16 C1QA C1QB C1QC C1orf115 C1orf198 C1orf216 C21orf91 C22orf15 C22orf42 C3 C3AR1 C3orf80 C6orf118 C7orf57 CA8 CACNA1B CACNA1E CACNA2D3 CACNB4 CACNG3 CACYBP CADM3 CADPS CADPS2 CALB1 CALCOCO2 CALM1 CALM3 CAMK2N2 CAMK4 CAMKV CAMSAP1 CAMSAP3 CAMTA2 CAND1 CAND2 CAP2 CAPN3 CAPRIN2 CAPSL CARNS1 CASQ1 CATIP CBR1 CBX1 CCDC13 CCDC146 CCDC170 CCDC33 CCDC57 CCDC60 CCDC81 CCDC85A CCM2 CCNF CCSAP CD200 CD22 CD34 CD68 CD74 CD9 CDC42EP1 CDH5 CDHR1 CDK14 CDK18 CDKN1C CEBPD CELA3A CELF2 CELF6 CELSR3 CENPB CEP170B CERCAM CERKL CFAP100 CFAP107 CFAP126 CFAP144 CFAP157 CFAP161 CFAP206 CFAP276 CFAP299 CFAP300 CFAP43 CFAP44 CFAP45 CFAP46 CFAP52 CFAP53 CFAP57 CFAP58 CFAP65 CFAP69 CFAP70 CFAP73 CFAP77 CFAP95 CFL2 CHD3 CHD5 CHGA CHGB CHL1 CHN1 CHRAC1 CHRM1 CHRM3 CHRM4 CHRNB2 CIBAR2 CIMAP3 CIMIP2B CLDN11 CLDN7 CLDND1 CLIC1 CLIC4 CLIP3 CLMN CLPS CLSTN3 CLVS2 CLXN CMAS CMTM5 CNDP1 CNKSR2 CNN3 CNNM2 CNP CNR1 CNTN2 CNTNAP1 CNTNAP2 COG1 COL4A5 COL9A2 COL9A3 CPA1 CPLANE1 CPNE5 CPQ CREB5 CREG2 CRELD1 CRTAP CRTC1 CRYAB CS CSF1R CSRNP3 CTNNA3 CUL7 CYB561D1 CYB5R2 CYBA CYP27A1 CYP46A1 CYRIA CYRIB DAAM2 DAD1 DAPK1 DBNDD2 DCAF6 DCDC2 DDC DENND5A DENND5B DGAT2 DGKB DGKE DGKQ DGKZ DHX30 DIP2B DIRAS2 DISP2 DLEC1 DLGAP1 DLGAP2 DLGAP3 DLGAP4 DMTN DMXL1 DMXL2 DNAAF1 DNAAF11 DNAAF3 DNAAF8 DNAH11 DNAH3 DNAH9 DNAI1 DNAI2 DNAI3 DNAI4 DNAJC5 DNAJC6 DNM1 DOC2B DOCK1 DOCK10 DOCK2 DOCK3 DOCK5 DOK4 DPH1 DRC1 DRC10 DRC12 DRC3 DRC7 DRC9 DTHD1 DYDC2 DYNC1LI1 DYNC1LI2 DYNLRB2 DYNLT5 EBF3 EDIL3 EEF1A2 EEIG2 EFCAB12 EFCAB14 EFHC1 EFHD1 EFS EIF3E EIF4A2 ELAVL4 ELF1 ELOVL1 ELOVL4 EMC2 EML6 EN1 ENC1 ENO2 ENPP2 ERBB3 ERMN ESAM ESPN ETNPPL EVI2A EZR F3 FA2H FADS6 FAM107B FAM131A FAM216B FAM234B FAM241B FAM81B FANK1 FAXC FAXDC2 FBXL16 FBXL19 FBXL2 FBXO11 FBXO41 FBXO42 FBXO44 FBXW4 FCER1G FCGR3A FGB FGD2 FGF1 FGF12 FGF2 FGFR3 FGL2 FHAD1 FICD FKBP1A FOCAD FOLH1 FOLR1 FOXA1 FOXJ1 FRMD4B FRY FXYD1 G3BP2 GAB1 GAB2 GABARAPL1 GABBR2 GABRA1 GABRA4 GABRB2 GABRB3 GABRD GABRG2 GAD2 GAL3ST1 GALNT17 GALNT9 GAP43 GFOD1 GIMAP4 GIMAP7 GJA1 GJB1 GLB1L GLB1L3 GLMN GLRB GLS GLS2 GLT1D1 GLTP GLUD1 GM2A GMPS GNAI2 GNAL GNB5 GNG3 GOLGA7 GOLGA7B GOT1 GPI GPR137B GPR158 GPR162 GPR22 GPR37 GPR62 GPR88 GPRASP1 GPRASP2 GPSM2 GPSM3 GRAMD1B GRAMD1C GRIN2B GRK2 GSK3B GSN GSTA4 GUCY1B1 HAPLN2 HAVCR2 HBB HCLS1 HCST HDC HEATR5B HERC1 HHIP HIGD1A HINT3 HIP1 HIPK2 HIVEP2 HK1 HLA-DMB HLA-DPA1 HLA-DRA HLA-DRB5 HMG20B HNRNPA3 HOATZ HOMER1 HOOK1 HOXB5 HOXB6 HPCA HSD17B4 HSPA12A HSPA1A HSPA2 HSPBP1 HTR5A HTT HYCC2 ICOSLG IFI16 IFI44L IFITM1 IFITM2 IGSF21 IL5RA IL6ST INA INPP4A INPP5A INPP5F IP6K1 IQSEC3 IRGQ ITGA3 ITGB1 ITGB5 ITPR1 JAM3 JAZF1 JPH3 JPH4 KALRN KAT6A KAT7 KATNB1 KCNA4 KCNAB1 KCNAB2 KCNB1 KCNC1 KCND2 KCND3 KCNJ3 KCNMA1 KCNQ5 KCNV1 KCTD16 KIAA0513 KIAA1549L KIAA2012 KIF13B KIF17 KIF1C KIF3A KIF3C KIF5B KIFAP3 KIFC2 KLC2 KLF16 KLHL1 KLHL29 KLHL5 KLK6 KTN1 L1CAM LAIR1 LAPTM5 LAT2 LAYN LCOR LDB2 LDB3 LDLRAP1 LGALS3BP LGALSL LHPP LIMCH1 LIPA LITAF LMAN1L LMTK2 LNX1 LONRF2 LPAR1 LPCAT4 LRPPRC LRRC20 LRRC23 LRRC38 LRRC4 LRRC46 LRRC47 LRRC7 LRRC71 LRRC73 LRRC8D LRRCC1 LRRTM1 LRRTM4 LST1 LY86 LZTS3 MADD MAG MAK MAL MAN1B1 MAP3K19 MAP3K9 MAP4 MAP4K4 MAP7 MAPK15 MAPK8IP3 MAPK9 MAPT MARCKSL1 MARS1 MAST1 MATR3 MBD5 MBP MCM7 MCTP1 MDH1 MDH2 MEF2C MEF2D MEGF8 MEN1 MLLT11 MME MMP24 MMRN2 MNS1 MOAP1 MOBP MOG MORN5 MT-ND5 MT2A MTA3 MTMR10 MTMR9 MTURN MVB12B MYCBP2 MYCT1 MYH10 MYL12A MYO1E MYO1F MYO5A MYRF MYT1L NAP1L2 NAPA NAPB NBEA NCDN NCEH1 NCKAP1 NCS1 NDEL1 NDFIP1 NDRG1 NDRG3 NDRG4 NDUFA10 NECAP1 NEFM NEK11 NEK6 NEK7 NEURL4 NHLRC4 NICN1 NINJ2 NKIRAS1 NKTR NKX6-2 NMNAT2 NOTCH2 NPC1 NPC2 NPTX1 NR4A2 NSF NTRK2 NUDT10 NUDT16 NXPH4 ODAD2 OLA1 OLIG2 OPA1 OPALIN OPCML ORC4 OSBPL8 OTUB1 OXR1 PABPC1L2B PACC1 PADI2 PAIP2B PAK1 PAK2 PAK5 PAK6 PAM PANK4 PAQR6 PARP4 PARP6 PARP9 PARPBP PASK PBXIP1 PCLO PCMT1 PCNX2 PCP4L1 PDE1B PDE1C PDE8A PDLIM5 PDP1 PDZD7 PEDS1 PEG3 PELI3 PFN2 PGAP4 PGBD5 PGM2L1 PGP PHC3 PHF24 PHLDB1 PHLPP2 PHTF1 PHYHIP PIK3CB PIK3R2 PIP4K2A PIP5K1C PITX3 PJA2 PKD1 PKP4 PLAAT3 PLCL1 PLCL2 PLD1 PLEKHB1 PLEKHG3 PLEKHH1 PLLP PLP1 PLPP2 PLPP3 PLPPR4 PLSCR1 PLXNA1 PLXNC1 PMP22 PNMA2 PNMA8A POLR2B POLR2K POLR3A POM121 PON2 POU6F1 PPFIA4 PPIP5K1 PPIP5K2 PPM1H PPP1R13B PPP1R14A PPP1R17 PPP1R42 PPP2R2D PPP2R5B PPP2R5D PPP3CA PPP3CB PPP3R1 PRDM10 PREPL PREX1 PRKAR1B PRKCE PRKCZ PRPF19 PRR18 PRR29 PRRG1 PRRT1 PRSS1 PSD3 PSMB8 PSMB9 PTK2B PTP4A2 PTPN4 PTPN5 PTPN7 PTPRN2 PTPRU PWWP2B PXK QDPR QKI RAB11FIP3 RAB13 RAB15 RAB24 RAB2A RAB3C RAB6B RAC3 RANBP3L RAP1GAP RASGRP3 RASSF2 RBFOX2 RBP7 RDX REEP1 REEP3 RET RETREG2 RFFL RFK RFTN2 RGS10 RGS4 RGS7 RHBDF2 RHBDL1 RHBDL2 RHOA RHOC RHOG RHOU RIBC2 RIC3 RIMBP2 RIMKLA RIMS3 RINT1 RIT2 RNASE1 RNF112 RNF123 RNF13 RNF141 RNF150 RNF175 RNF187 RNF207 RNF41 RNPS1 ROPN1L RPL27A RPL28 RPL29 RPL30 RPL31 RPL32 RPL35 RPL37 RPL37A RPL5 RPLP2 RPS10 RPS20 RPS29 RPS3A RPS6KL1 RPS9 RSPH1 RSPH4A RTKN RTL10 RTN1 RTN3 RTN4RL1 RUSC1 RUSC2 RYR2 S100A11 S100A9 S1PR5 SAP18 SAXO4 SBK1 SCAMP1 SCAMP5 SCG2 SCN2A SCN2B SCN3B SCN8A SCOC SDC1 SDC3 SEC11A SELENBP1 SELENOF SELENOI SELENOP SEMA3B SEMA4D SEMA6B SEPTIN10 SEPTIN2 SEZ6L2 SGTB SH2D5 SH3GL2 SH3TC2 SHANK2 SHC4 SHOC2 SHTN1 SLAIN1 SLC10A4 SLC12A5 SLC15A2 SLC18A2 SLC1A6 SLC22A17 SLC22A6 SLC23A1 SLC25A12 SLC25A4 SLC25A46 SLC2A1 SLC35B4 SLC35D2 SLC38A1 SLC39A1 SLC44A1 SLC45A3 SLC47A2 SLC48A1 SLC4A10 SLC4A2 SLC60A1 SLC6A17 SLC6A20 SLC6A3 SLC6A7 SLC8A1 SLC8A2 SLC9A5 SLC9A9 SLCO1A2 SLF1 SLITRK5 SMARCC1 SMCR8 SNAP25 SNAP47 SNAP91 SNAPC4 SNX18 SNX6 SOCS5 SORBS2 SOS2 SOWAHB SOX21 SOX8 SP1 SPAG17 SPAG6 SPAG8 SPATA17 SPATA18 SPATS2 SPEF1 SPI1 SPINK6 SPIRE2 SPMIP1 SPOCK3 SPP1 SPRYD3 SPTAN1 SPTB SPTBN2 SRGAP3 SRRM1 SRRM4 SSTR2 SSX2IP ST18 STK11IP STMN2 STOML3 STRIP1 STX1B STXBP1 STXBP3 STXBP5L SUB1 SUGP2 SULT4A1 SV2A SV2B SVOP SYN2 SYNJ1 SYNJ2 SYNPO SYPL1 SYT1 SYT12 SYT2 SYT4 SYT7 SZRD1 TAF10 TAF6 TAGLN2 TAGLN3 TBC1D12 TBC1D24 TBC1D30 TBC1D9 TBR1 TBXAS1 TCEA1 TCEAL2 TDRKH TEKT1 TEKT2 TEKT4 TERF2IP TF TFAP2B TFEB TGFA TGFB3 TGFBR2 THRB TIA1 TIMMDC1 TJAP1 TLCD3B TLE5 TM4SF1 TMBIM1 TMBIM4 TMC6 TMC7 TMCC3 TMED7 TMEM120B TMEM123 TMEM125 TMEM130 TMEM144 TMEM151B TMEM165 TMEM176B TMEM178B TMEM179B TMEM183A TMEM229B TMEM235 TMEM25 TMEM268 TMEM278 TMEM59L TMEM63A TMEM63B TMEM63C TMTC2 TNFRSF1A TNFRSF1B TNFSF13 TNIK TNS1 TOMM70 TOX TP53BP2 TP53INP2 TRAM1 TRANK1 TREM2 TRIM11 TRIM17 TRIM32 TRIM37 TRIM41 TRIM46 TRIM59 TRIP6 TRPC3 TRRAP TRUB1 TSC22D4 TSPAN15 TSPYL4 TTC29 TTC7B TTC9 TTYH2 TUBA4A TUBA4B TUBGCP4 TUNAR TWF1 TYROBP UBE2K UBE2N UBE2O UBE2QL1 UBE2V2 UBFD1 UBP1 UBQLN2 UCHL1 UGT8 ULK1 UNC5A UNC79 UNC80 URGCP USP20 USP54 VAMP2 VAMP3 VAMP5 VAMP8 VPS13A VPS26B VPS50 VPS53 VRK2 VSNL1 VWA1 VWA3A VWA3B WASF2 WDR38 WDR47 WDR93 WIPF1 WNK1 WNK2 WWTR1 YARS1 YPEL4 YWHAG YWHAH YWHAZ ZAR1 ZBBX ZBTB47 ZC3H11A ZCCHC24 ZCWPW2 ZDBF2 ZDHHC21 ZEB2 ZFYVE27 ZFYVE9 ZMYND10 ZNF25 ZNF474 ZNF510 ZNF664 ZYG11B
